Gene lists read by software from the paper's tables and supplementary files (Rummagene). Names were converted to human gene symbols, whatever the organism studied; row order is not kept.

Genes (23): CCL2, CCL27, CCL5, CCL7, CSF1, CSF3, CXCL10, CXCL9, HGF, IL10, IL13, IL17A, IL18, IL2, IL4, IL5, IL6, IL7, IL9, KITLG, MIF, TNFSF10, VEGFA
Column: medi-104-e42811.nxml-Table_1-Abbreviation; medi-104-e42811.nxml-Table_7-Outcomes

Genes (22): CCL2, CCL27, CCL5, CSF1, CSF3, CXCL10, CXCL9, HGF, IL10, IL13, IL17A, IL18, IL2, IL4, IL5, IL6, IL7, IL9, KITLG, MIF, TNFSF10, VEGFA
Column: medi-104-e42811.nxml-Table_5-Exposures

Paper: PMC12187285
